Paper: PMC10052851
Gene lists read by software from the paper's tables and supplementary files (Rummagene). Names were converted to human gene symbols, whatever the organism studied; row order is not kept.

Column: 12872_2023_Article_3196.nxml--Unnamed_0
Caption: The nomogram model was implemented for diagnosing MI based on six DIRGs (PTGER**2**)  Results of multivariable logistic regressionPTGER2ADMIL17BLGR6IL13RA1CCL4
Genes (6): LGR6, ADM, PTGER2, IL13RA1, CCL4, IL17B
